Paper: PMC7337394
Gene lists read by software from the paper's tables and supplementary files (Rummagene). Names were converted to human gene symbols, whatever the organism studied; row order is not kept.

Column: media-1.pdf-0-Target
Genes (18): SFTPC, CXCL10, RELB, CXCL8, LAMP3, IFIT1, CXCL2, RELA, CXCL3, ISG15, IL6, TNF, NFKB2, SFTPA1, MX1, CXCL11, IFNB1, NFKB1
